Paper: PMC10715489 (part 1 of 2)
Source: Rummagene, which extracts columns of genes from supplementary tables. Genes are given as human symbols even where the study used another organism, and not in the table's order.

Column: gutjnl-2022-327927supp019.xlsx-Capan-Genes
Genes (1695): AAR2, AARSD1, AATF, ABCC1, ABCE1, ABCF1, ABCF2, ABHD12, ABI2, ABR, ABRACL, ACACA, ACAD8, ACADL, ACADS, ACAT2, ACBD3, ACIN1, ACLY, ACOX3, ACP1, ACSL3, ACSL4, ACTB, ACTG1, ACTR10, ACTR5, ACYP1, ADAM10, ADAR, ADAT1, ADGRF1, ADGRG6, ADIRF, ADK, AFAP1, AFG2A, AFTPH, AGFG1, AGK, AGMAT, AGTRAP, AK2, AK4, AK6, AKAP12, AKAP13, AKR1B10, AKR1C1, AKR1C2, AKTIP, ALDH3A1, ALDH7A1, ALG1, ALG9, ALKBH3, ALPG, ALS2CL, AMDHD2, AMPD2, ANAPC1, ANAPC10, ANAPC2, ANAPC4, ANAPC7, ANKFY1, ANLN, ANO1, ANP32B, ANP32E, ANXA13, ANXA3, ANXA5, ANXA6, ANXA7, ANXA8L1, ANXA9, AP1G1, AP1S3, AP2A2, AP2M1, AP3B1, AP4S1, AP5Z1, API5, APLP2, APOBEC3F, APOBEC3G, APOL2, APOL6, APOO, APP, APTX, AQR, ARF4, ARF5, ARF6, ARFGEF1, ARFIP1, ARFRP1, ARHGAP45, ARHGAP8, ARHGEF12, ARIH2, ARK2N, ARL6, ARL6IP4, ARL6IP5, ARL8B, ARPC1B, ARPC2, ARPC4-TTLL3, ARPIN-AP3S2, ASB6, ASH2L, ASMTL, ASNS, ATAD3B, ATG9A, ATIC, ATL1, ATL3, ATP11A, ATP13A1, ATP13A3, ATP1B3, ATP2C1, ATP5F1A, ATP5ME, ATP5MF-PTCD1, ATP5PD, ATP6AP1, ATP6V1E1, ATP6V1H, ATPAF2, ATRX, ATXN2L, AUH, AURKA, BABAM1, BAG2, BAG4, BARD1, BAX, BCAP31, BCAR1, BCAS1, BCL2L12, BET1, BID, BLMH, BOD1L1, BORCS5, BRAT1, BRCC3, BRD1, BSDC1, BSG, BSPRY, BTF3, BUD13, C17orf75, C1D, C1QBP, C1orf116, C1orf122, C3orf38, C6orf120, CA13, CALB2, CALML5, CAMK2D, CAPN5, CAPNS1, CAPRIN1, CAPZA1, CAPZA2, CARD11, CARHSP1, CARM1, CARNMT1, CASK, CASP10, CAST, CAV1, CAV2, CAVIN1, CBFB, CBLC, CBR3, CBX1, CCDC12, CCDC186, CCDC47, CCDC71L, CCDC85C, CCDC91, CCDC93, CCL20, CCL5, CCM2, CCN1, CCNB1, CCNB2, CCND1, CCNDBP1, CCNK, CCS, CCT4, CD151, CD320, CD47, CD59, CD63, CD74, CDA, CDC16, CDC23, CDC27, CDC34, CDC50B, CDK11A, CDK5RAP1, CDK5RAP2, CDS2, CDV3, CEACAM1, CELF1, CENPB, CENPV, CETN3, CFDP1, CHCHD2, CHCHD6, CHM, CHMP3, CHMP4B, CHMP7, CIAO2B, CIRBP, CISD1, CKMT2, CLINT1, CLIP1, CLIP4, CLMN, CLN5, CLNS1A, CLTC, CLTCL1, CMPK2, CMSS1, CNBP, CNKSR1, CNNM3, CNOT10, CNOT2, CNOT6L, COA1, COA3, COA6, COA7, COG2, COG4, COG5, COL6A1, COMMD1, COMMD2, COMMD3, COMMD6, COMMD8, COPG2, COPS3, COPS8, COQ3, COQ8A, COQ8B, CORO1C, COX15, COXFA4L3, CPEB4, CPSF3, CPSF7, CRABP2, CRIP2, CRK, CRKL, CRTAP, CRYBG2, CRYZL1, CSK, CSNK1A1, CSNK1G1, CSNK2A1, CSRP2, CST3, CTBP1, CTBP2, CTDSP1, CTDSPL2, CTH, CTPS1, CTPS2, CTSE, CTSS, CWC25, CWC27, CXCL10, CXCL11, CXCL5, CXCL9, CXorf38, CYC1, CYP4F2, CYSTM1, D2HGDH, DAP3, DAZAP1, DBT, DCAF11, DCBLD2, DCD, DCP1A, DDA1, DDB1, DDHD1, DDOST, DDT, DDX18, DDX19A, DDX19B, DDX20, DDX28, DDX49, DDX52, DDX55, DERA, DERL1, DES, DFFA, DGLUCY, DHCR24, DHRS13, DHRS7B, DHX30, DHX35, DHX57, DHX9, DIABLO, DIP2B, DLG3, DLGAP4, DLGAP5, DMAC1, DMAC2L, DMAP1, DNAJA1, DNAJA4, DNAJB2, DNAJB6, DNAJC1, DNAJC10, DNAJC16, DNAJC3, DNASE2, DNM1L, DNPEP, DNPH1, DNTTIP2, DOCK5, DOCK6, DPCD, DPH2, DPH5, DPP7, DPY30, DSG2, DSN1, DST, DTD1, DTL, DTX3L, DTYMK, DUS2, DUSP11, DUT, DVL2, DYNLL1, DYNLRB1, EARS2, EBNA1BP2, ECHS1, ECPAS, ECT2, EDC3, EEA1, EEF1D, EEFSEC, EFHD2, EHBP1, EHD4, EI24, EIF1AX, EIF2A, EIF2S3B, EIF3J, EIF4A2, EIF4A3, EIF4E2, EIF4EBP1, EIF5, EIF5A2, EIF5B, EIF6, ELAVL1, ELMOD2, ELOA, ELP2, ELP4, EMC6, EML4, ENAH, ENOPH1, ENY2, EPB41L1, EPHA2, EPHB2, EPHX1, EPN2, EPS8L1, EPSTI1, ERAP1, ERBB2, ERBIN, ERCC1, ERCC3, ERCC4, EREG, ERGIC3, ERO1A, ERRFI1, ESCO2, ESYT1, ETNK1, EWSR1, EXOC3L2, EXOSC8, EXOSC9, EYA3, EZH2, F2RL1, F3, FABP3, FADS1, FAM111B, FAM114A2, FAM117B, FAM120B, FAM3A, FAM91A1, FANCD2, FANCI, FAR1, FARP2, FAS, FASN, FASTKD4, FAT1, FAU, FBP2, FBXL18, FBXO22, FGFBP1, FGG, FHL2, FILIP1L, FKBP15, FLII, FLNA, FLOT2, FLYWCH2, FMR1, FNBP4, FOSL2, FOXK1, FOXP1, FOXRED1, FPGS, FRK, FSIP2, FTH1, FTSJ3, FUS, FXN, FXYD3, G6PD, GABPA, GABPB1, GALC, GALNT5, GALNT6, GALNT7, GAMT, GAPDH, GAPDHS, GBA1, GBP1, GBP2, GBP4, GBP5, GCAT, GCC1, GCNT3, GDAP1, GDAP2, GDF15, GDPD3, GEMIN2, GEMIN4, GEMIN5, GFAP, GGCT, GGH, GGPS1, GHDC, GINS1, GINS2, GIPC1, GLA, GLG1, GLRX5, GLS, GM2A, GMEB2, GMPPB, GMPS, GNAI1, GNAI3, GNAS, GNB1, GNB1L, GNG2, GNL2, GNPAT, GNPDA2, GNPTAB, GNS, GOLGA5, GOLPH3L, GOLT1B, GORASP1, GPAT3, GPATCH1, GPRC5C, GPT2, GPX2, GPX8, GRB7, GRIPAP1, GRK2, GRN, GSDMB, GSE1, GSKIP, GSTM4, GSTT2, GTF2B, GTF2F2, GTF2H1, GTPBP3, GTPBP4, GUF1, GUK1, H1-0, H1-10, H2AC20, H2AC6, H2AZ1, H2BC5, H3-7, H3C1, H4C1, HACD2, HADH, HAX1, HDAC3, HDDC3, HDHD2, HEBP1, HECTD1, HELLS, HELZ, HFE, HIBCH, HIGD1A, HINT3, HIRA, HJURP, HLA-A, HLA-B, HLA-DPA1, HLA-DPB1, HLA-DRA, HLA-DRB1, HLA-DRB3, HLA-DRB5, HLA-E, HLA-F, HM13, HMGA1, HMGA2, HMGB1, HMGB3, HMGCR, HMGCS1, HMGN1, HMGN2, HMMR, HNRNPA3, HNRNPAB, HNRNPD, HNRNPF, HNRNPH1, HNRNPH3, HNRNPM, HNRNPU, HOMER3, HPCAL1, HPF1, HPRT1, HPS3, HSD17B7, HSDL1, HSPA8, HSPE1, HSPE1-MOB4, HTATIP2, IAH1, ICAM1, ID1, IDH3B, IDI1, IDO1, IFI35, IFIH1, IFIT1, IFIT3, IFIT5, IFITM3, IFNGR1, IFRD2, IFT25, IFT27, IGBP1, IGF1R, IGF2BP1, IGFBP3, IGFBP4, IL18R1, ILK, IMPACT, INPP4B, INTS7, INTS8, IQGAP2, IQGAP3, IRAK1, IRGQ, ISCA1, ISG15, ISG20, ISOC1, ITFG1, ITGA2, ITGA3, ITGAE, ITGB8, ITM2B, JAK1, JPH1, JUNB, JUND, JUP, KAT7, KATNA1, KBTBD11, KCNAB2, KCNK1, KCTD21, KDM2A, KDSR, KEAP1, KIAA1143, KIAA2013, KIF11, KIF15, KIF22, KIF2C, KIF4A, KIF5B, KIFBP, KIFC1, KLF4, KNTC1, KPNA2, KPNA3, KPNA4, KRI1, KRT1, KRT10, KRT16, KRT17, KRT2, KRT23, KRT38, KRT5, KRT7, KRT72, KRT80, KRT9, KRTCAP2, KTN1, L2HGDH, LAMA3, LAMC2, LAMTOR1, LAMTOR2, LAMTOR5, LARP4, LASP1, LCMT2, LDAH, LDHB, LDLR, LDLRAP1, LENG1, LENG8, LENG9, LEO1, LGALS8, LGALS9, LGMN, LIMS1, LIN7A, LLPH, LMAN1, LMAN2L, LMF2, LMNB1, LPCAT4, LPIN2, LPP, LRIF1, LRP10, LRPAP1, LRPPRC, LRR1, LRRC40, LRWD1, LSM1, LSM12, LSM2, LSM3, LSM5, LSM8, LYPLA2, LYRM7, LYZ, MAB21L4, MACF1, MAFF, MAGOHB, MAGT1, MAIP1, MAN1A2, MAN2B1, MAP1S, MAP2K1, MAP2K3, MAP4K3, MAP4K4, MAP4K5, MAPK1, MAPRE1, MAPRE2, MAPT, MARK2, MAT2B, MAVS, MAX, MB21D2, MBD3, MBNL1, MCF2L, MCFD2, MCM6, MCM7, MDN1, MDP1, ME3, MEAK7, MED10, MED17, MED18, MED6, MED9, MEF2D, MET, METTL1, METTL14, METTL3, MGAT4B, MGST1, MIEN1, MINDY1, MITD1, MIX23, MKI67, MLEC, MLH1, MLLT1, MLPH, MLX, MLYCD, MMGT1, MMP7, MMS19, MMUT, MON2, MORF4L1, MOV10, MPO, MRE11, MRGBP, MRM1, MRM3, MRPL1, MRPL10, MRPL19, MRPL21, MRPL34, MRPL42, MRPL43, MRPL46, MRPL48, MRPL51, MRPL55, MRPL57, MRPS10, MRPS14, MRPS18A, MRPS18C, MRPS2, MRPS21, MRPS27, MRPS30, MSH3, MSL1, MT-ATP6, MT1X, MT2A, MTA3, MTDH, MTHFSD, MTMR9, MTPAP, MTX3, MUC1, MUC13, MUC4, MUC5AC, MVB12A, MVD, MX1, MYD88, MYG1, MYH10, MYH9, MYL11, MYL6, MYO10, MYO15B, MYO19, MYO1C, MYO1E, MYO6, MYO9B, NAA35, NAA38, NAA50, NACAD, NADK2, NAF1, NAGLU, NAMPT, NARS1, NAT1, NAV2, NBAS, NBR1, NCAPD2, NCAPG2, NCAPH2, NCBP1, NCBP2, NCK2, NCLN, NDRG1, NDUFA10, NDUFA12, NDUFA13, NDUFA6, NDUFA9, NDUFAF4, NDUFB3, NDUFC2, NDUFS4, NDUFS8, NDUFV3, NEB, NECAP2, NELFB, NELFCD, NF2, NFKB1, NFKBIB, NFS1, NHERF1, NHP2, NIF3L1, NIFK, NIPBL, NISCH, NLRX1, NMD3, NME1, NME3, NME6, NNT, NOB1, NOC2L, NOL3, NOL4L, NOLC1, NOM1, NOMO2, NONO, NOP10, NOP14, NOSIP, NPM1, NR2C2AP, NR2F6, NR3C1, NRAS, NRDC, NSMCE1, NT5C, NT5C2, NT5C3B, NUBPL, NUCB2, NUDCD1, NUDT16, NUDT4B, NUF2, NUFIP2, NUP107, NUP153, NUP155, NUP205, NUP50, NUP54, NXT2, OAS1, OAS2, OAS3, OPA3, OPTN, ORC2, ORC4, ORC5, ORC6, ORMDL3, OSTC, OTULINL, OXA1L, P4HTM, PABPC1, PAFAH1B3, PAIP1, PALS1, PANK4, PAPSS2, PARL, PARP10, PARP9, PAWR, PAXIP1, PBK, PCBP1, PCBP2, PCLAF, PCNA, PCNP, PCSK9, PDAP1, PDCD10, PDCD11, PDCL3, PDE12, PDIA6, PDLIM1, PDLIM7, PDS5A, PDXP, PEA15, PELP1, PES1, PET100, PFDN4, PFDN6, PFN3, PGM3, PGM5, PGPEP1, PHACTR4, PHAF1, PHB2, PHF14, PHGDH, PHIP, PHLDA2, PI4K2B, PIGR, PIK3R1, PIP4K2A, PIP4P1, PIP5K1A, PITHD1, PKM, PKN2, PKP2, PLCH1, PLD3, PLEC, PLEKHA7, PLEKHB2, PLEKHG3, PLGRKT, PLXNA1, PLXNB2, PMEPA1, PMPCA, PMS2, PMVK, PNKD, PNO1, POC1A, PODXL, POFUT1, POLB, POLD1, POLDIP3, POLE, POLE4, POLR1F, POLR2I, POLR3E, PON2, POP4, POP7, PPCS, PPDPF, PPIA, PPIAL4C, PPIC, PPIF, PPIH, PPL, PPM1A, PPM1G, PPP1CA, PPP1CC, PPP1R14B, PPP1R1B, PPP1R9B, PPP2CA, PPP2R5A, PPP2R5C, PPP3R1, PPP4R2, PPP4R3B, PPP6R1, PPTC7, PPWD1, PRC1, PRCC, PRDX3, PRDX4, PRIM1, PRIM2, PRKACB, PRKCI, PRKCSH, PRMT1, PRMT2IP, PRNP, PROSER2, PRP4K, PRPF31, PRPSAP2, PRR15, PRSS2, PRSS23, PRUNE1, PSAP, PSAT1, PSCA, PSMB2, PSMB8, PSMB9, PSMD11, PSMD12, PSMD4, PSMD7, PSME2, PSME3, PSME3IP1, PSMG2, PSPH, PTBP1, PTK2, PTMA, PTMS, PTOV1, PTPA, PTPMT1, PTPRH, PUF60, PUM1, PUM3, PWP1, PYCARD, PYCR2, PYM1, QARS1, QKI, QNG1, QSOX2, RAB13, RAB22A, RAB23, RAB24, RAB27B, RAB29, RAB2B, RAB32, RAB33B, RAB3D, RAB3GAP2, RAB5C, RAB5IF, RAB6B, RAB8A, RABAC1, RABGAP1L, RACGAP1, RAD23A, RAD51AP1, RAD51C, RAF1, RALA, RALGAPA1, RALY, RANBP2, RANBP9, RAP1A, RASAL1, RB1, RBBP4, RBBP6, RBCK1, RBM12B, RBM15, RBM22, RBM25, RBM26, RBM27, RBM45, RBM47, RBM8A, RBMS1, RBMX2, RBPJ, RCC1L, RCC2, RCCD1, RCOR1, RDH11, RDH14, RECQL, REEP3, REEP4, RETSAT, REXO2, REXO4, RFC3, RFC4, RFX1, RHEB, RHOT2, RIF1, RING1, RIOK2, RIOK3, RIOX1, RIOX2, RMDN1, RNASEH2A, RNASET2, RND3, RNF13, RNF14, RNF149, RNF213, RNPS1, ROCK1, RP2, RPA1, RPA3, RPAP1, RPL22L1, RPL26L1, RPL31, RPL35A, RPL36, RPL37, RPL9, RPLP0, RPLP1, RPLP2, RPP14, RPP25, RPP25L, RPP30, RPRD2, RPS14, RPS21, RPS28, RPS6KA4, RRAS, RRM2B, RRP1, RRP36, RSF1, RSL1D1, RSL24D1, RTCA, RTF2, RTN4, RUVBL2, RWDD1, RWDD4, RYBP, S100A10, SACK1D, SACK1G, SAMD9, SAMD9L, SAR1B, SAT2, SAV1, SBF1, SCAF8, SCAMP1, SCCPDH, SCEL, SCO1, SCOC, SCRN2, SCYL2, SDCBP, SDCBP2, SDE2, SDHA, SDHD, SDSL, SEC13, SEC23B, SEC24A, SEC61A1, SEC61B, SEC62, SELENOF, SEPSECS, SEPTIN7, SERPINB9, SERPIND1, SERPINE2, SERPING1, SF3A2, SF3B1, SF3B3, SFXN3, SGF29, SH3BGRL, SH3BP5L, SH3RF1, SHB, SHKBP1, SHMT1, SHOC2, SHTN1, SIDT2, SIN3A, SIN3B, SINHCAF, SIRT2, SLC12A7, SLC16A1, SLC16A5, SLC19A1, SLC1A3, SLC1A5, SLC20A1, SLC25A10, SLC25A11, SLC25A12, SLC25A19, SLC25A22, SLC25A24, SLC25A40, SLC26A6, SLC27A4, SLC2A6, SLC33A1, SLC35A4, SLC35B2, SLC39A11, SLC39A7, SLC3A2, SLC49A4, SLC4A1AP, SLC7A11, SLCO4A1, SLFN13, SLK, SLX9, SMAD2, SMARCA2, SMARCB1, SMARCC1, SMC1A, SMC2, SMC4, SMCHD1, SMG1, SMG5, SMG7, SMG8, SMG9, SMIM13, SMPD4, SMYD3, SNAP23, SNRNP200, SNRPA, SNRPB, SNRPD1, SNRPE, SNRPF, SNU13, SNX1, SNX27, SOAT1, SORBS1, SORCS2, SP100, SP110, SP3, SPAG5, SPAG7, SPC24, SPCS1, SPCS2, SPCS3, SPECC1, SPG11, SPG7, SPINT1, SPRY4, SPTLC2, SQLE, SQSTM1, SRA1, SRD5A3, SRGAP2, SRM, SRP68, SRP72, SRPK2, SRSF5, SRSF6, SRXN1, SS18, SSBP1, SSNA1, SSR2, SSU72, ST13, ST3GAL1, STAG1, STAG2, STARD3, STARD9, STAT1, STAT2, STAT3, STAT5A, STAU2, STEAP3, STEAP4, STIM2, STK3, STK39, STK4, STMN1, STRIP1, STRN3, STX5, STX7, STX8, STXBP3, STXBP6, SUCO, SUGP1, SULT1A4, SUMF1, SUMF2, SUPT16H, SUPT4H1, SURF1, SVIL, SVIP, SYMPK, SYNCRIP, SYNE3, SYPL1, SYTL2, TAB2, TADA3, TAF5L, TAF6, TAF9, TAP1, TAP2, TARS2, TBC1D2B, TBCA, TBL1XR1, TBP, TBPL1, TCEA3, TCOF1, TDRD3, TDRD7, TEAD1, TELO2, TFAM, TFCP2, TFG, TFPI, TGFB1I1, TGFB2, TGM2, THAP12, THEM6, THNSL1, THOC2, THOP1, TIMELESS, TIMM13, TIMM23, TIMM8B, TIMP1, TIPIN, TK2, TMBIM1, TMC4, TMED3, TMED4, TMED5, TMED7-TICAM2, TMEM102, TMEM109, TMEM120A, TMEM132A, TMEM167A, TMEM201, TMEM209, TMEM230, TMEM238, TMEM258, TMEM263, TMEM41B, TMEM87A, TMEM87B, TMEM97, TMF1, TMOD3, TMPO, TMSB10, TMSB4X, TMUB1, TNFAIP2, TNFRSF21, TNIK, TNIP1, TNPO1, TNS4, TOM1L1, TOMM22, TOMM40, TOMM5, TOP2A, TOP3A, TOR1AIP1, TOR1AIP2, TOR3A, TP53RK, TPCN1, TPD52, TPD52L1, TPM1, TPP2, TPR, TPRKB, TPX2, TRADD, TRAFD1, TRAM1, TRAPPC5, TRIM21, TRIM22, TRIM29, TRIM33, TRIM56, TRIM59, TRIO, TRIP13, TRIR, TRMT11, TRMT112, TRMT2A, TRMT5, TRMT6, TRRAP, TSLIG2, TSPAN14, TSR3, TST, TTC17, TTC4, TTC9, TTC9C, TTF2, TTPAL, TUBA1C, TUBA4A, TUBB, TUBB6, TUBGCP2, TUT7, TVP23C, TWSG1, TXN2, TXNDC5, TXNIP, TXNL4B, TYMS, TYW3, TYW5, UAP1, UAP1L1, UBA3, UBA5, UBAP2L, UBD, UBE2C, UBE2G2, UBE2L6, UBE2N, UBE2Q1, UBE2Z, UBE3A, UBE3C, UBL7, UBLCP1, UBQLN2, UBR5, UBTF, UCHL3, UCK2, UCKL1, UEVLD, UFL1, UGP2, ULK3, UMAD1, UNC119B, UPP1, UQCC6, URGCP, UROD, USF1, USP10, USP15, USP32, USP34, USP36, USP39, USP48, UTP14A, UTP15, UTP23, UTP4, UXT, VAMP5, VAMP8, VANGL1, VKORC1, VPS18, VPS26A, VPS26C, VPS37A, VPS37B, VPS45, VPS4B, WARS2, WASL, WDR11, WDR17, WDR26, WDR4, WDR54, WDR6, WDR75, WDR89, WFDC2, WFS1, WIPF3, WIPI2, WRNIP1, WWP2, XIAP, XRCC5, XRCC6, XRN1, XYLB, YAE1, YARS1, YARS2, YBEY, YES1, YIPF3, YJU2, YPEL5, YTHDC1, YWHAZ, ZC3H4, ZC3H7A, ZC3H7B, ZC3HAV1L, ZC3HC1, ZDHHC6, ZFAND1, ZFAND2B, ZFPL1, ZMAT2, ZMYM2, ZMYM4, ZNF207, ZNF346, ZNF394, ZNF404, ZNF428, ZNF460, ZNF622, ZNF638, ZNF706, ZNRD2, ZNRF2, ZPR1, ZW10

Column: gutjnl-2022-327927supp019.xlsx-TKCC02-Genes
Genes (488): ABCB7, ABCF1, ACIN1, ACOT9, ACTA2, ACTN1, ADAR, AGFG2, AGO2, AGR2, AIFM2, AK4, AKAP13, AKAP8, ALDOC, AMPD2, ANAPC2, ANK3, ANKRD28, ANP32B, ANXA10, AP1M2, AP5Z1, API5, APOL2, APOL3, ARFGEF2, ARHGAP1, ARHGAP12, ARHGAP42, ARL8B, ASCC1, ASCC3, ASS1, ATE1, ATG101, ATG3, ATG4B, ATP5F1A, ATP5ME, ATRN, B3GNT3, BACC1, BAG6, BCKDHA, BET1, BIRC5, BLOC1S5, BLVRB, BOLA2, BRIX1, BST2, BTF3, C15orf40, C19orf25, CAPN5, CAPZA2, CARD19, CARHSP1, CASP8, CCDC86, CD74, CDC42BPA, CDC42SE2, CDKAL1, CDKN2AIP, CEACAM5, CEBPZ, CEP170, CEP43, CEP44, CHCHD5, CHEK2, CHM, CHTOP, CINP, CIRSR, CLDN12, COMMD1, COMMD2, COMMD6, COPRS, CPT2, CS, CSDE1, CSNK2A2, CSRP1, CSTB, CTSE, CTSS, CTSZ, CUL1, CUL4A, CUX1, CXCL10, CYB5A, CYLD, DAPK3, DCAF8, DCUN1D1, DDX55, DDX60, DEPDC1, DFFB, DHRS3, DIAPH2, DNAJA1, DPF2, DPM3, DPP4, DR1, DRG2, DUSP6, E2F3, ECD, EEF1B2, EIF1, EIF2B1, EIF2B3, EIF2D, EIF4ENIF1, EIF4G1, EIF4G2, ENDOD1, ENO1, ENOPH1, ENPP1, EPHA2, EPS15, ERCC1, ERI3, ESYT1, ETFB, ETFDH, EXOC6, EXOSC7, FAM89A, FANCI, FAS, FASTKD4, FASTKD5, FAT1, FBP1, FGD6, FHL2, FLNB, FOXO1, FOXO3, FOXP4, FTL, FUBP1, GAN, GAPDH, GART, GATB, GBP3, GBP4, GBP7, GFPT1, GMIP, GMNN, GNAI1, GOLM1, GPD1L, GPI, GPR39, GSTK1, GSTM3, GSTO1, GTF2B, GTF2I, GTPBP1, H1-10, H1-5, H2AC21, H3C15, HADH, HAUS5, HDDC2, HECA, HECTD3, HERC1, HGH1, HLA-A, HLA-B, HLA-C, HLA-DRB1, HLA-E, HNMT, HNRNPA2B1, HNRNPA3, HNRNPD, HNRNPH2, HNRNPLL, HNRNPM, HNRNPU, HP1BP3, HSP90AA1, HSPA8, HSPBP1, HTATSF1, HYDIN, IARS2, ICAM1, IFIH1, IFIT5, IGFBP3, IL32, INTS1, IPO11, IPO9, IQSEC2, IRF3, IRF9, IST1, ITGA1, ITGA2, IWS1, KBTBD11, KIAA1217, KIF11, KIF18A, KRAS, KXD1, LAMTOR3, LARP4, LCA5L, LEKR1, LGALS9, LIN37, LONP2, LPIN1, LRCH3, LRRC1, LRRK1, LSS, LYPLAL1, MACC1, MADD, MAFK, MAP2K1, MAP4K4, MBNL2, MDC1, MED4, METAP2, MFN2, MICAL3, MINK1, MIPEP, MISP, MOCS2, MRPL15, MRPL28, MTA2, MTX2, MX1, MXRA5, MYBBP1A, MYH10, MZT1, NABP2, NACA, NAGA, NCAPD2, NCAPG, NCAPH, NDUFA10, NDUFB10, NDUFB4, NDUFS4, NECAP2, NECTIN2, NEDD4L, NEK7, NIP7, NKTR, NNT, NR2C2AP, NRP1, NSMCE1, NT5C, NUDT5, OASL, ODF2L, OGT, ORC5, OSBPL8, OXNAD1, P4HB, PABPC1, PANX1, PCBP2, PCID2, PDIA4, PDZD8, PEBP1, PFKL, PHF10, PHF3, PICALM, PIH1D1, PIK3CA, PIN1, PLAU, PLEC, PLEKHF1, PLOD2, PLXNA1, PML, POLD3, POLR3C, POLR3G, POLR3K, PON3, PPIC, PPOX, PPP1R12A, PREPL, PRPF40A, PRTFDC1, PSAP, PSMA2, PSMB10, PSMB2, PSMB6, PSMD10, PSMD7, PSME1, PSMG2, PTGES2, PTK2, PTPN1, PTPN12, PTPRE, PTTG1, QRICH1, RAB1B, RAB25, RAB8B, RABL6, RAD51, RAN, RANBP9, RAP1A, RBM22, RC3H2, REPS1, RESF1, RFX1, RGS10, RIC8A, RIPK2, RNF128, RNF13, RNF213, RNMT, RPF2, RPP40, RPS7, RSL1D1, RSRC1, S100A16, SAFB, SAMD9, SARNP, SCIN, SEPHS2, SF3A2, SF3B2, SFXN1, SIAE, SIRAL2, SIRT1, SKA3, SKIC8, SLC1A4, SMAP1, SMARCD1, SMCHD1, SMUG1, SNRNP27, SNU13, SNX3, SNX9, SOX9, SPP2, SPTBN1, SRA1, SRFBP1, SRI, SRSF1, SRSF11, SS18, SS18L2, STAT1, STAT2, STOM, STXBP3, SUCLA2, SUCLG2, SUGP1, SUMO2, SYNJ2, TAB1, TAF15, TAF5L, TAGLN2, TALDO1, TAP1, TASOR, TBCA, TBPL1, TCERG1, TCF20, TEAD1, TEFM, TEX30, TFAP4, TGS1, THYN1, TIMM44, TIMP3, TLR3, TMCC3, TMED7-TICAM2, TMEM109, TMEM214, TMEM62, TMUB2, TNPO1, TOM1L1, TOMM6, TOR1A, TP53BP1, TPD52, TPP1, TPP2, TPRN, TRAPPC12, TRAPPC2L, TRIM15, TRIM16, TRIM31, TRIM38, TRIP12, TRIP13, TSC22D1, TSG101, TSLIG1, TUBGCP4, TVP23C, TXNDC15, TYMP, TYW3, UBAP2, UBAP2L, UBD, UBE2A, UBE2C, UBE2L6, UBE2M, UBQLN4, URB2, URI1, USP36, USP47, VAPA, VCL, VDAC1, VILL, VPS13A, VPS51, VPS53, VRK2, VRK3, VWA8, WARS1, WBP2, XPO5, YIPF6, ZGPAT, ZNF185, ZNF207, ZNF346, ZNF687, ZNF830, ZW10

Column: gutjnl-2022-327927supp019.xlsx-TKCC22-Genes
Genes (725): AAK1, AASDHPPT, ABCB7, ABCD3, ABCE1, ABHD10, ACAT2, ACYP1, ADPRS, AFDN, AGFG1, AGPAT2, AGPAT3, AHCTF1, AIMP1, AK4, AKAP8L, ALDOC, ALG1, ALG11, ANLN, ANP32E, ANXA3, ANXA5, AP2A2, AP2S1, AP3B1, APIP, APOB, APOBEC3F, ARCN1, ARF1, ARF4, ARFGAP1, ARFGAP2, ARID1B, ARID4B, ARL3, ARL6IP4, ARPC2, ARPC4-TTLL3, ARPC5, ARPC5L, ARSA, ARV1, ASNS, ASRGL1, ATAD2, ATP5MG, ATP6AP1, ATP6V1B2, ATP7A, ATPAF1, AURKB, BANF1, BCAS1, BCAS2, BCAT2, BCKDHB, BCLAF1, BDH1, BEND3, BET1L, BLMH, BNIP1, BZW2, C12orf43, C19orf25, CAD, CANX, CAPN1, CAPN2, CAPRIN1, CARM1, CARS1, CASP1, CBX3, CBX5, CCDC50, CCDC90B, CCL20, CCNDBP1, CD276, CD47, CDC27, CDC42, CDC45, CDCA8, CDK1, CDKAL1, CDKN2AIP, CEACAM5, CEACAM6, CENPX, CFL1, CHAC2, CHCHD2, CHEK1, CHERP, CKAP5, CLIC1, CLP1, CLPX, CMC1, CMIP, CMSS1, CNBP, CNN2, COA3, COA6, COMTD1, COQ8A, CORO7-PAM16, COX5A, COX5B, COX6A1, COX7A2L, COXFA4L2, CPSF2, CPSF4, CREB1, CRLF3, CRYM, CTSC, CTSS, CTTN, CYB5R2, CYB5R3, CYP2S1, CYTH2, DAB2, DARS1, DAXX, DBNL, DCD, DCP1A, DCPH1, DCXR, DDAH1, DDOST, DDX20, DDX21, DDX50, DEK, DGUOK, DHX37, DIMT1, DNAJB6, DNAJC7, DNAJC9, DNM1L, DPP4, DPY19L1, DUT, EBNA1BP2, ECH1, ECHS1, ECI1, EEF1B2, EEFSEC, EHBP1, EIF2A, EIF3G, EIF3J, EIF4A2, EIF5A, EIF5B, EMC7, EML2, ENDOD1, EOGT, EP300, EPPK1, ERAP1, ERGIC2, ERO1A, ERP44, ESD, F13A1, FAF2, FAM111B, FAM162A, FAM20B, FAM3C, FANCM, FAR2, FASTKD4, FBL, FBXO7, FIP1L1, FLII, FN1, FOXE1, FOXJ3, FOXO3, FTH1, FTL, FUBP1, FUCA2, GALE, GALK2, GART, GATAD2A, GBE1, GBP3, GBP4, GCA, GCAT, GCHFR, GDI1, GDPD3, GFAP, GFM2, GFPT1, GFUS, GGACT, GHITM, GINM1, GINS2, GK, GLB1, GLRX3, GMEB2, GNA11, GNAI1, GNAI2, GNAI3, GPD2, GPI, GPS1, GTF2B, GTF2E1, GTF2H3, GTF2I, GTPBP1, GUK1, H1-10, H1-2, H1-4, H3C15, HACD2, HDAC7, HDDC2, HDDC3, HDGF, HELLS, HEXA, HGD, HGS, HINT1, HIP1R, HK2, HLA-A, HLA-C, HMMR, HMOX2, HNRNPA3, HNRNPF, HNRNPK, HNRNPLL, HPCAL1, HS2ST1, HSD17B11, HSD17B12, HSP90AA1, HSP90B1, HSPA5, HSPA8, HSPBP1, HSPE1, HYOU1, ICAM1, ICAM3, IDE, IER3IP1, IFI16, IFIT1, IFIT2, IL18R1, ILF2, INPP5F, INS, IPO5, IPO7, IQGAP2, IREB2, IRF2BP1, IRF2BP2, ITGB1BP1, ITPK1, ITPR2, IWS1, KCTD5, KIAA2013, KIF20A, KIF2A, KIF2C, KIN, KLC2, KPNA2, KPNA4, KRI1, KRT18, LAMC1, LANCL1, LARP7, LGALS1, LGALS4, LGALS9, LRPAP1, LSM1, LSM7, LTA4H, MAFG, MAN2C1, MAP2K2, MAPKAPK2, MAPRE3, MAT2B, MAX, MBLAC2, MBNL1, MCM2, MED25, MGAT4B, MGST1, MGST3, MICALL2, MKI67, MOGS, MORC2, MORC3, MPI, MRPL11, MRPL19, MRPL24, MRPL27, MRPL30, MRPL33, MRPL40, MRPL48, MRPL49, MRPL53, MRPS18B, MRPS22, MRPS7, MT-ATP8, MT-CO2, MTA1, MTCH2, MTHFD1, MTHFD1L, MTREX, MUC1, MVB12A, MYO1E, NAA20, NAA35, NAGA, NAMPT, NAP1L4, NAT1, NCAPD3, NCAPH, NCKAP1, NDC1, NDE1, NDRG1, NDUFB11, NDUFB7, NDUFS8, NEMF, NF2, NFU1, NFYA, NIBAN2, NIFK, NIPSNAP3A, NIT1, NME2, NMI, NOB1, NOL10, NOLC1, NOM1, NONO, NOP10, NOP14, NOP2, NOP58, NPEPPS, NPM1, NRDC, NSDHL, NT5C3B, NUCLEOLIN, NUDC, NUDCD2, NUP160, NUP93, NUSAP1, OAS2, OGFOD1, P4HA1, PAAF1, PADI2, PAFAH1B2, PAN2, PARP12, PARP14, PARP9, PAXBP1, PCBP2, PCM1, PCYOX1, PDCD10, PDCD5, PDIA3, PEBP1, PEX13, PFDN1, PFDN2, PFDN5, PFKL, PFKM, PFKP, PGK1, PGM3, PHACTR2, PHB1, PHGDH, PHPT1, PITHD1, PLAA, PLD2, PLEKHA1, PMVK, PNP, POLDIP3, POLR1G, POLR2F, POLRMT, POM121, POTEE, PPAN-P2RY11, PPIF, PPME1, PPP1R2, PPP1R37, PPP1R9B, PPP2R1B, PPP2R2A, PPP2R2D, PQBP1, PRC1, PRDX6, PRKAG1, PRKAR1B, PRKD2, PRODH, PRORP, PRPF3, PRPF40A, PRSS8, PSAP, PSMA2, PSMA4, PSMA6, PSMC3, PSMC5, PSMD2, PSMD3, PSME2, PSME3, PTCD3, PTK2, PUF60, PUSL1, RAB32, RAB5C, RAB6A, RAB7A, RAB8A, RABL6, RACGAP1, RALB, RANBP1, RANBP10, RANBP2, RASA1, RASA2, RBBP9, RBM14, RBM17, RBM28, RBM3, RBM42, RBM8A, RCN1, REEP3, REEP5, REEP6, REPIN1, RFC4, RHOA, RHOF, RHOT2, RIF1, RIGI, RINT1, RNPEP, RPA2, RPA3, RPAP3, RPIA, RPL10, RPL10A, RPL11, RPL12, RPL14, RPL18, RPL19, RPL21, RPL23, RPL23A, RPL24, RPL26, RPL28, RPL29, RPL3, RPL30, RPL35, RPL37A, RPL7A, RPL8, RPL9, RPLP1, RPLP2, RPN1, RPN2, RPP25, RPRD1A, RPS11, RPS12, RPS14, RPS15, RPS2, RPS20, RPS21, RPS23, RPS3A, RPS6, RPS6KA1, RRAS, RRN3, RRP7A, RRP9, RTCB, RUSF1, RUVBL1, S100A12, SACK1G, SAFB, SAMHD1, SBDS, SCOC, SCYL2, SDHD, SEC23IP, SEC62, SERPING1, SETD2, SETD3, SETX, SF3B2, SF3B5, SFPQ, SFXN1, SGK2, SHCBP1, SHFL, SHMT1, SKP1, SLC12A7, SLC25A1, SLC25A10, SLC25A11, SLC25A20, SLC25A22, SLC25A3, SLC25A4, SLC27A4, SLC39A10, SLC7A11, SLIRP, SMARCB1, SMC2, SNRNP70, SNTB1, SNU13, SNUPN, SOD1, SOD2, SOWAHC, SP2, SPAG1, SPATS2, SPG21, SPINT2, SPRYD7, SPTBN1, SQSTM1, SRA1, SRC, SRP14, SRPK1, SRPRB, SRRM1, SRSF1, SRSF3, SRSF9, SSNA1, SSU72, STAT1, STAT2, STAT5B, STIP1, STMN1, STRN3, STT3A, STXBP6, SUB1, SULT1A1, SUMF2, SURF4, SVIL, SVIP, TACO1, TAF10, TAF6, TAP1, TARBP2, TBPL1, TCOF1, TEX264, TFAM, THOC1, THOC7, TIMM23, TIMM8B, TJAP1, TLE1, TMCC3, TMED2, TMEM106B, TMEM205, TMPO, TMSB4X, TNFAIP2, TNPO1, TOM1, TOMM5, TOR1A, TPM4, TPMT, TPP1, TPPP3, TPRKB, TRA2B, TRAPPC13, TRIM21, TRIM56, TRNAU1AP, TRUB1, TSFM, TTC38, TTC39B, TUBA4A, TUFM, TXLNG, TXNDC12, UBE2E2, UBE2G2, UBE2L6, UBE3A, UMAD1, UQCC2, URB1, URM1, USP16, UTP11, UTP14A, UVRAG, VAMP5, VCP, VGLL4, VILL, VIRMA, VPS18, VPS33A, VPS35L, VPS53, WARS1, WASHC5, WDR11, WDR18, WDR3, WDR46, WDR55, WDR70, WDR77, WIPF2, XPA, XPNPEP3, YTHDF2, YWHAG, YWHAZ, ZC3H15, ZC3H7B, ZC3HAV1L, ZDHHC20, ZFAND6, ZMIZ2, ZNF593, ZNF598

Column: gutjnl-2022-327927supp019.xlsx-Panc1-Genes
Genes (569): AAR2, ABCE1, ABCF3, ABI1, ACADSB, ACBD3, ACIN1, ACOX1, ACTA1, ACTB, ACTG1, ACTR2, ACTR3, ACY1, ADAM10, AGGF1, AGL, AHNAK2, AKAP12, AKAP13, AKR7A2, ALDH9A1, ANAPC15, ANKFY1, ANKMY2, ANPEP, ANXA5, AP2M1, AP2S1, APMAP, APOL2, AQR, ARCN1, ARF5, ARF6, ARFGAP2, ARHGDIA, ARHGEF18, ARL6IP5, ARNT, ARPC5L, ATF6B, ATG5, ATIC, ATP5IF1, ATP5PF, ATP9A, ATPAF1, ATPAF2, AXL, BAIAP2L1, BLOC1S1, BOLA2, BOP1, BRD10, BRIX1, BTF3, C11orf68, C1orf35, CAP1, CASP12, CAVIN1, CBFB, CBR1, CCDC9, CD44, CD47, CD59, CDCA8, CDK6, CDV3, CEP41, CEPT1, CGGBP1, CIAPIN1, CISD1, CLIP1, CMC1, COA4, COIL, COL5A2, COLGALT1, COMMD3-BMI1, COMT, COPB1, COPS6, COQ6, COTL1, COX4I1, COX7A2L, CRAT, CRKL, CS, CSE1L, CSNK1A1, CTPS1, CTSA, CTSH, CYB5B, CYB5R3, CYP20A1, DBNL, DCAF7, DCTN2, DDX17, DDX18, DDX23, DDX46, DDX51, DDX60, DEK, DERA, DHCR24, DHRS7B, DIP2B, DIS3, DMAC2, DMWD, DNAJA2, DNAJB11, DNAJC16, DNAJC28, DNM1L, DNMT3A, DPP3, DST, DUSP3, DUT, DYNC1LI1, DYNLRB1, ECI2, ECPAS, EEF1D, EEF2K, EIF2S2, EIF3B, EIF4A3, EIF4G2, EIF5, ENO3, EP400, EPHX1, EPS8, ERI3, ERLIN2, ETFA, EXOSC1, EXOSC3, FADS2, FAF2, FAM107B, FARSB, FASN, FEN1, FERMT1, FHL2, FKBP14, FNBP1L, FOXRED1, FUS, GALK2, GALM, GALNS, GAN, GATAD2B, GBE1, GEMIN8, GIPC1, GLMN, GLS, GLUD1, GNG12, GNPAT, GNPDA1, GNPNAT1, GOLM1, GOT1, GPD1L, GPRC5A, GRSF1, GSN, GSTM2, GSTM3, GSTZ1, GTF2H1, GTF2I, H1-3, H2AC18, H2AC21, H2AC4, H2AZ1, H2BC21, H3C15, HARS2, HDAC7, HIBADH, HIGD2A, HLA-A, HLA-B, HLA-C, HMGA1, HMGB3, HMGN3, HMGN4, HMOX2, HNRNPA1, HNRNPA3, HNRNPUL1, HPCAL1, HSP90B1, HSPA4L, HSPE1-MOB4, HTRA1, HYI, HYOU1, IFT74, IGFBP2, IGSF8, IK, IL18, IMPACT, INTS10, IRF9, ISG15, ITGA2, ITGB5, IWS1, KCTD1, KCTD14, KIF2C, KIF5C, KIN, KLC2, KPNA1, KPNB1, KRIT1, KRT79, LAMC1, LARP1, LCMT1, LEMD2, LGALS3BP, LIG1, LIMD1, LIPA, LLGL2, LMNA, LRP1, LRRC42, LRWD1, LSS, LYNX1, MACF1, MAN2B1, MAP2K1, MAPK3, MBD3, MCM2, MCM3, MCM5, MCMBP, MDH2, MEPCE, METTL13, MICAL2, MID1, MIEN1, MIIP, MLLT11, MMADHC, MMS19, MORF4L2, MOSPD1, MPDZ, MPZL1, MRE11, MRGBP, MRPL1, MRPL21, MRPL27, MRPL47, MRPL54, MRRF, MSRB3, MT-CO2, MTA3, MTARC2, MTHFD1L, NAA10, NACA, NAP1L4, NAXE, NCAPH, NCBP2, NCEH1, NDE1, NDUFA13, NDUFAF5, NDUFB11, NDUFV2, NES, NIPSNAP2, NIPSNAP3A, NKAP, NKRF, NMD3, NME3, NNT, NOM1, NOP56, NPC1, NPM1, NRAS, NT5C2, NUBP1, NUDC, NUDCD2, OFD1, ORC2, ORMDL1, OSTC, OTUB1, P3H4, P4HA1, PABPC1, PABPC4, PAK4, PARVA, PCBP2, PCNA, PDCD11, PDCD5, PDCD6, PDRG1, PDSS2, PEPD, PEX1, PEX14, PFDN2, PFN1, PFN2, PGD, PGLS, PLEC, PLOD1, PLSCR1, PMM2, PMPCB, POLD1, POLDIP2, POLDIP3, POLR1B, POLR2F, POR, PPFIA1, PPIA, PPP1R14A, PPP1R1B, PPP1R7, PPP6R3, PRCP, PRDX1, PRDX3, PRDX5, PREP, PRKAR1A, PRMT3, PROX1, PRPF31, PSAP, PSMB1, PSMB10, PSMB2, PSMB3, PSMB4, PSMB8, PSMB9, PSMC3, PSMD11, PSMD3, PSMD7, PTER, PTK2, PTPN14, PTRH2, PTRHD1, PYCARD, PYCR1, RAB1B, RAB6A, RAB7A, RAC1, RAD21, RAD23B, RAN, RAP1A, RBBP6, RBKS, RBMS1, RBP7, RDX, RFC2, RFC4, RFLNA, RGL2, RIOK3, RNPEP, RPL11, RPL12, RPL19, RPL26, RPL26L1, RPL27, RPL27A, RPL29, RPL30, RPL35A, RPL36, RPL36A, RPL37A, RPL5, RPL7A, RPLP0, RPLP2, RPN1, RPP25L, RPRD2, RPS15, RPS23, RPS27L, RPS29, RPS6, RPS7, RSL1D1, S100A11, S100A16, S100A4, SAFB, SCAF8, SCARB2, SCD, SCFD2, SCRN1, SEC22B, SEC23A, SEC61A1, SEC63, SEL1L, SEM1, SEPTIN2, SEPTIN6, SERF2, SET, SF3B1, SGTA, SGTB, SKIC8, SLC25A3, SLC25A4, SLC26A2, SLC39A10, SLC4A1AP, SLC7A5, SMC3, SMYD2, SNRPB, SNRPC, SNRPD3, SNRPE, SOAT1, SPAG9, SPTBN1, SQSTM1, SRM, SRP54, SRP72, SRSF1, SRSF6, SRSF9, SSR3, SSR4, STAG2, STAT1, STAT2, STK38, STMN1, STT3A, SUPT4H1, SURF4, SURF6, SVIP, SYNCRIP, TAB2, TAF15, TAPBP, TBCE, TCEA1, TCIRG1, TFB1M, TGFBI, TGOLN2, TLE3, TM7SF2, TM9SF3, TM9SF4, TMEM126A, TMEM248, TMF1, TMOD3, TOM1L2, TOMM34, TOMM40, TP53BP1, TPBG, TPCN1, TPM1, TPM2, TPRG1L, TRAF2, TRAPPC13, TRAPPC2, TRMT1, TSC22D4, TSPAN15, TSR1, TTC38, TTC5, TTYH3, TUBB4A, TUBB6, TXLNG, TXNDC17, UACA, UBA52, UBE2D1, UBE2H, UBE2I, UBE2L6, UBE2N, UBE2Z, UBE4A, UBXN1, UGDH, UPP1, UQCRC2, USP9X, VAPB, VCL, VDAC3, VHL, VPS26A, VPS26C, VPS33B, VPS35, WARS1, WASHC2A, WDR46, WDR5, WDR82, WIPI2, XPOT, XRN1, YRDC, YWHAB, YY1, ZFYVE1, ZNF318, ZNF706, ZNRD2
